Paper: PMC2666775
Source: Rummagene, which extracts columns of genes from supplementary tables. Genes are given as human symbols even where the study used another organism, and not in the table's order.

Column: mv-v15-706.nxml--Gene
Caption: (ADH1B), (class I) gamma polypeptide (ADH1C), and (class III) chi polypeptide (ADH5) were seen (**Table 1**)  Fold change of alcohol dehydrogenase gene family in keratoconus fibroblastsADH1AADH1BADH1CADH4ADH5ADH6ADH7
Genes (7): ADH1A, ADH4, ADH6, ADH7, ADH5, ADH1B, ADH1C
